Paper: PMC9153016 (part 1 of 4)
Source: Rummagene, which extracts columns of genes from supplementary tables. Genes are given as human symbols even where the study used another organism, and not in the table's order.

Column: advancesADV2020003949-suppl2.xlsx-Sheet1-Unnamed_1
Caption: Click here for additional data file
Genes (688): ABCA2, ABHD3, ACAP2, ACAP3, ACD, ACY3, ADAM28, ADAM9, ADGRD1, ADGRL1, ADM2, ADORA2A, AFAP1, AFF1, AFF3, AFF4, AGRN, AIFM2, AIM2, AJUBA, AKAP11, ALDH2, ALG10B, ALKBH2, ALOX15, ANK1, ANK2, ANKRD12, ANKRD13B, ANKRD24, ANKRD36C, ANKRD44, ANKRD49, ANO8, AP3B1, APAF1, APC, APOL6, ARHGAP15, ARHGAP17, ARHGEF12, ARHGEF17, ARHGEF3, ARID2, ARID5B, ARL10, ARMCX3, ARMCX6, ASH1L, ASPM, ASXL2, ATAD3A, ATAD3B, ATG16L2, ATOSA, ATP2B4, AUP1, B4GALT2, BACH1, BACH2, BAZ2B, BBX, BCL3, BIRC3, BMP2K, BNIP3L, BPNT2, BRICD5, BRME1, BTAF1, C16orf54, C19orf38, C1orf198, C1orf35, C1orf74, C2CD2, C3AR1, C3orf52, CACNA1A, CACNB1, CACNB3, CAMK2D, CAMK4, CBFA2T3, CBLB, CCDC141, CCDC150, CCDC28B, CCDC71L, CCDC78, CCDC85B, CCDC86, CCDC88A, CCDC9B, CD180, CD24, CD247, CD47, CD86, CDK18, CDK2AP1, CELSR3, CEMIP, CENPT, CENPX, CHFR, CHIC2, CHML, CHTF18, CISD3, CLCN2, CLEC17A, CLIP2, CLMB, CMPK2, CMTM3, CNOT12, CNOT6L, CNPY4, CNST, COBLL1, CORO1C, COX6A1, CPD, CPNE2, CREB5, CRHBP, CRIM1, CROCC, CRYBG3, CSTA, CTIF, CTPS2, CTSH, CTTN, CYBB, CYTH3, DCAF12, DCTD, DDIT3, DDR1, DDX39A, DENND5A, DENND5B, DEPTOR, DGAT2, DHFR2, DHRS13, DHRS9, DICER1, DIP2C, DIPK1B, DLG2, DMKN, DMXL1, DNAJB11, DNMBP, DNPH1, DOCK11, DOCK7, DOP1B, DPP8, DSTYK, DTX3L, DVL1, DYNC2I2, EAF2, EBF1, ECE2, EFCAB12, EFCAB14, EFNB2, EIF2AK2, ELK3, ELK4, ELOVL6, EML2, ENDOD1, ENO2, ENO3, ENOSF1, ENPP3, EPG5, EPSTI1, ERFE, ERN1, EVI2B, EXOC6B, EXT1, FAM107B, FAM193B, FAM194C, FAM219A, FAM3C, FAM43A, FAM81A, FANCF, FBF1, FBXL3, FBXO32, FBXO4, FBXO44, FBXO8, FCER2, FCMR, FCRL1, FCRL2, FCRL5, FFAR1, FGD2, FGFR1, FGR, FHOD1, FHOD3, FKBP11, FMN1, FNDC3B, FNIP1, FOSB, FOXN3, FOXO1, FRY, FYCO1, FZD2, GAB3, GABARAPL1, GALNT6, GCH1, GFI1, GFI1B, GLCCI1, GNAL, GPATCH2L, GPD1L, GPER1, GPR132, GREB1, GRIN2C, GRIP1, GRK3, GRK5, GSK3B, GTF2A1, HAP1, HDAC9, HELZ2, HERC3, HIPK3, HK1, HMCES, HMOX2, HOOK2, HRK, HTR3A, HTRA2, HYCC2, IDS, IFFO1, IFI35, IFI6, IFIT1, IFIT2, IFIT3, IFITM2, IFITM3, IKBKE, IL10RA, IL21R, ILDR1, ILRUN, IMPDH1, INPP5D, INSR, IQSEC1, IRAK2, IRF7, ISG15, ITGAL, ITM2C, ITPR2, JADE3, JAK3, JAM2, JMJD1C, JMY, KBTBD11, KBTBD8, KCNJ14, KCNK12, KCNMB4, KCNN3, KCNN4, KCP, KDM7A, KIAA0930, KIAA1549L, KIF1B, KIRREL2, KLF12, KLHL14, KLHL17, KLHL24, KLHL5, KLK1, KLRC1, KMO, KMT5C, KREMEN2, LAGE3, LAMA5, LAMC1, LANCL1, LARGE2, LCN12, LGALS3BP, LGALS9, LILRA2, LIMS2, LITAF, LMO2, LNPEP, LPCAT4, LRBA, LRRC45, LRRC8B, LRRK2, LY6G5C, LYSMD2, LYSMD4, MACROH2A1, MAG, MAGED1, MANF, MAP2, MAP3K1, MAP3K8, MAP3K9, MAPK11, MARCHF1, MARF1, MAST1, MBNL2, MBNL3, MED13, MED13L, MEF2B, MEF2C, MEIS1, METRNL, METTL26, MFAP3, MGA, MGAT3, MGAT4A, MGAT4B, MIER3, MINDY2, MKLN1, MLH3, MPEG1, MRE11, MRPL16, MRPL24, MRPS34, MSR1, MST1, MTG1, MTLN, MTPN, MX2, MYH3, MYO1E, MYO5A, MYO7B, MYT1, NAXD, NBEAL1, NCALD, NCK2, NCOA2, NEK6, NELL2, NF1, NFAT5, NFATC3, NFIC, NFKB2, NFKBIA, NFKBID, NFKBIZ, NHSL1, NKX6-3, NME3, NOL4, NOXA1, NPIPA1, NRBP2, NRN1, NT5DC2, NTHL1, OAS1, OAS2, OGDHL, OGFRL1, ORAI2, OSBPL8, P2RX1, P2RY10, PAG1, PALD1, PAN3, PARD6A, PARP11, PAXX, PBX4, PDCD4, PDE4B, PDE5A, PDE9A, PDZD2, PECAM1, PEPD, PGP, PIANP, PIK3C2B, PIK3CG, PIKFYVE, PINK1, PLD4, PLEKHA2, PLEKHG1, PLEKHM3, PLK3, PLPP3, PLXNC1, PLXND1, PMEPA1, PNP, POLK, POLR2H, POLR2I, POU6F1, PPP1R14B, PPP1R15A, PRELID3A, PREX1, PRKACB, PRKCB, PRKCE, PROX1, PRR14, PRRT1, PSMD5, PTAR1, PTBP3, PTGS1, PTMS, PTP4A3, PTPRC, PTPRE, PTPRO, PTPRS, PXN, QNG1, QRSL1, QTRT1, RAB24, RABGAP1L, RAC3, RAD9A, RAPGEF1, RAPGEFL1, RARRES2, RASGRP1, RASL10A, RASSF1, RASSF6, RB1CC1, RC3H2, RCAN1, REC8, RECK, RECQL4, REL, RELB, RESF1, REV3L, RGS13, RGS2, RGS20, RGS3, RIGI, RIMOC1, RIMS2, RIMS3, RNF141, RPS19BP1, RPS6KA2, RRAS, RSAD1, SACK1G, SALL2, SAMD9, SAMD9L, SAMSN1, SAPCD1, SARDH, SATB1, SBF2, SCAMP5, SCX, SDF2L1, SELENON, SERPINF1, SESN3, SETBP1, SETX, SFN, SGPP1, SGPP2, SH2D3C, SH2D5, SH3BP5, SH3TC1, SHFL, SHOC2, SHROOM2, SIMC1, SLC16A3, SLC19A1, SLC25A10, SLC25A24, SLC25A53, SLC27A3, SLC2A5, SLC30A4, SLC37A4, SLC38A5, SLC44A2, SLC5A3, SLC66A3, SLC68A1, SLC7A11, SLC8A1, SLCO3A1, SLCO5A1, SLFN5, SMAD1, SMIM14, SMO, SMYD2, SNAPC4, SNN, SNX18, SNX29, SNX30, SOCS1, SOS1, SOX9, SP110, ST3GAL6, ST8SIA4, STAT1, STOM, STX1A, STXBP1, SUSD3, SYNPO2, SYT17, TACC1, TARS3, TBC1D30, TBC1D4, TBCEL, TBKBP1, TBX1, TBX6, TCF4, TDRD7, TEDC1, TESC, TG, THEMIS2, TIMCC, TLR7, TMEM108, TMEM131, TMEM150A, TMEM156, TMEM238, TMPRSS15, TNFAIP2, TNFRSF25, TNIK, TNRC6C, TNS3, TONSL, TOX, TP53INP1, TP63, TP73, TPD52, TRAF2, TRAF3IP3, TRAF4, TRIM22, TRIM3, TRIM38, TRIM47, TRPC6, TSPAN13, TSPO, TWSG1, U2AF1, UBASH3B, UCHL1, UHMK1, USF3, USHBP1, USP34, USP53, VASH2, VCL, VDAC3, VPS13C, WASHC4, WDFY1, WIPI1, WNT10A, WRAP53, XAF1, XRN1, YIPF5, YPEL2, YTHDC2, ZBTB20, ZBTB38, ZBTB4, ZBTB41, ZC3H12D, ZDBF2, ZEB2, ZFC3H1, ZFR, ZFYVE26, ZMIZ1, ZMYND19, ZNF106, ZNF134, ZNF140, ZNF141, ZNF160, ZNF165, ZNF208, ZNF211, ZNF253, ZNF267, ZNF268, ZNF28, ZNF347, ZNF417, ZNF419, ZNF43, ZNF432, ZNF441, ZNF480, ZNF486, ZNF550, ZNF585A, ZNF585B, ZNF589, ZNF595, ZNF605, ZNF608, ZNF629, ZNF692, ZNF773, ZNF776, ZNF777, ZNF780A, ZNF780B, ZNF813, ZNF84, ZNF845, ZNF85, ZNF891, ZNF91, ZNFX1

Column: advancesADV2020003949-suppl2.xlsx-Sheet1-Unnamed_5
Caption: Click here for additional data file
Genes (1643): AARSD1, AASDHPPT, ABCA12, ABCA7, ABCB9, ABCC5, ABCD4, ABHD3, ABLIM1, ABRAXAS2, ABTB1, ACADSB, ACADVL, ACAP1, ACAP2, ACAP3, ACOT9, ACSF2, ACSL4, ACTR2, ACTR3, ACTR6, ACVR2B, ACY3, ADA2, ADAM8, ADAMTS13, ADCK5, ADGRD1, ADGRL1, ADM2, ADM5, ADORA2A, AFF1, AFF2, AFF3, AFF4, AGAP4, AGAP6, AGAP9, AGER, AGGF1, AGL, AGO2, AGPAT5, AGTPBP1, AHDC1, AHR, AHRR, AIF1, AIFM2, AIM2, AKAP11, AKAP19, AKAP8L, ALDH2, ALDH3A2, ALDOC, ALG10B, ALKBH6, ALMS1, ALOX15, AMDHD2, AMH, AMN, ANAPC1, ANAPC2, ANK1, ANKDD1A, ANKRD12, ANKRD13B, ANKRD13D, ANKRD24, ANKRD33B, ANKRD44, ANKRD46, ANKRD49, ANKS3, ANKZF1, ANLN, ANO8, ANO9, AOPEP, AP1G1, AP1G2, AP3B1, AP5M1, AP5Z1, APAF1, APBA3, APBB3, APC2, API5, APOBEC3F, APOBEC3H, APOL2, ARB2A, ARFGAP1, ARHGAP11A, ARHGAP15, ARHGAP17, ARHGAP33, ARHGAP4, ARHGAP44, ARHGAP9, ARHGEF1, ARHGEF19, ARHGEF3, ARHGEF6, ARID2, ARL10, ARL15, ARL6IP1, ARMCX3, ARMCX6, ARMH1, ARRDC1, ARSA, ARVCF, ASIC3, ASPM, ASTN2, ASXL2, ATAD3B, ATF1, ATG16L2, ATL3, ATP13A1, ATP13A3, ATP7A, AUP1, AURKA, AZIN1, B4GALT5, BACH1, BACH2, BAG4, BAIAP2L1, BAX, BBC3, BCAT1, BCL3, BCL7C, BCR, BDP1, BET1, BICDL1, BIRC3, BLOC1S6, BLTP3B, BMP1, BORCS7, BPNT2, BRICD5, BRIP1, BRME1, BTN2A1, BTN2A2, BTN3A1, BTN3A2, BTN3A3, BUB1, BUB1B, C12orf57, C16orf54, C18orf54, C1RL, C1orf198, C1orf74, C21orf91, C2CD2L, C3orf62, C5orf22, CA11, CACNB1, CACNB3, CALCOCO1, CALML6, CAMK2D, CAND2, CAPN10, CAPZA1, CARD9, CARMIL2, CARNMT1, CATSPER2, CBFA2T3, CBLB, CBLL1, CBLN3, CBX5, CC2D1A, CC2D1B, CCDC106, CCDC117, CCDC141, CCDC150, CCDC159, CCDC17, CCDC28B, CCDC57, CCDC69, CCDC71L, CCDC78, CCDC85C, CCDC88B, CCHCR1, CCNB1, CCNL1, CCNL2, CCS, CCSAP, CD180, CD24, CD2AP, CD40, CD48, CD69, CD70, CD79B, CD86, CD99, CDC37L1, CDC40, CDC42BPB, CDC42BPG, CDC73, CDH24, CDK10, CDK11A, CDK12, CDK18, CDK5RAP3, CDKAL1, CDKN1A, CEL, CELF2, CELSR3, CENATAC, CEND1, CENPE, CENPI, CENPT, CEP131, CEP170B, CEP295, CEP41, CEP43, CEP70, CERK, CERKL, CERT1, CES3, CFAP44, CFAP58, CFAP97, CFL2, CHD2, CHI3L2, CHIC2, CHKB, CHLSN, CHML, CHTF18, CIAO3, CIPC, CKAP2, CKAP2L, CLASRP, CLBA1, CLCN2, CLCN6, CLDN15, CLEC17A, CLIC4, CLMB, CLSTN3, CMPK2, CNIH2, CNKSR1, CNOT1, CNOT4, CNOT6, CNOT6L, CNPY4, CNR2, CNST, COBLL1, COG5, COL11A2, COL4A3, COL4A4, COL7A1, COMMD7, COQ10A, CORO1C, CORO7, CPD, CPEB3, CPEB4, CPLX1, CPNE2, CPNE3, CPS1, CPSF1, CPSF2, CPT1B, CRABP2, CREB5, CRELD1, CRHBP, CRIM1, CRIP3, CRNKL1, CROCC, CRTC1, CRYBG3, CRYZ, CSAD, CSE1L, CSRNP1, CSTA, CTC1, CTDSPL2, CTNNAL1, CTPS2, CTSH, CTXN1, CUL2, CUL5, CUL9, CWF19L2, CXXC1, CYB5R2, CYB5R4, CYBB, CYP27B1, CYTH1, CYTH3, CYTIP, DAAM1, DAGLB, DBT, DCAF12, DCK, DCP2, DCTD, DDAH2, DDB2, DDI2, DDIT3, DDX11, DDX39B, DDX50, DDX51, DEAF1, DECR2, DEK, DENND11, DENND1C, DENND5A, DENND5B, DGAT2, DGKQ, DHFR2, DHX58, DIAPH2, DIP2C, DIPK1B, DLAT, DLG2, DLG4, DLGAP5, DLK2, DMAP1, DMKN, DMPK, DMTF1, DMXL2, DNAJC15, DNASE1L1, DNHD1, DNMBP, DOCK10, DOCK11, DOCK6, DOCK7, DPP7, DRC3, DSTYK, DTX4, DUSP1, DUSP10, DUSP2, DVL1, DVL3, DXO, DYRK3, DYRK4, E2F1, E4F1, EAF2, EBF1, ECE1, ECT2, EDRF1, EEA1, EEIG2, EFCAB12, EFCAB14, EFHC1, EFNB2, EGR1, EGR2, EHBP1L1, EIF1AX, EIF2AK4, EIF4A1, EIF4G3, ELF1, ELK3, ELK4, ELMO3, ELMOD3, EMB, EMC2, EME2, EML2, EML3, EML6, EMP3, ENDOD1, ENO2, ENO3, ENOSF1, ENPP3, ENTPD1, ENTR1, EPB41L5, EPHB4, EPM2A, EPM2AIP1, EPS8L2, ERAP2, ERCC6L, ERCC6L2, ERFE, ERMARD, ESCO2, ESD, ESF1, ESPNL, ESR2, ETS1, ETS2, ETV3, EVI2A, EVI2B, EXD3, EXOC5, EXOC6B, EXT1, EZH1, F2RL3, FAABTP, FAAH, FADD, FADS3, FAM107B, FAM111A, FAM117B, FAM149A, FAM193B, FAM194C, FAM199X, FAM20B, FAM217B, FAM229A, FAM234A, FAM50A, FAM91A1, FANCF, FASTKD2, FASTKD3, FBF1, FBXL18, FBXL3, FBXL4, FBXL6, FBXL8, FBXO28, FBXO30, FBXO43, FBXO44, FBXO8, FCGBP, FCGRT, FCSK, FEM1B, FFAR1, FGFR1, FGFR4, FGR, FHIP2A, FHIP2B, FHOD1, FHOD3, FKBP11, FKBP5, FLYWCH1, FN3K, FNDC3B, FNIP2, FOCAD, FOS, FOSB, FOXO1, FRY, FSD1L, FYCO1, FZD3, G2E3, G3BP1, GAA, GAB3, GAK, GAL3ST4, GALNS, GALNT12, GALNT2, GALT, GARIN1A, GASK1B, GDAP1, GFI1, GFI1B, GFM1, GGA1, GIGYF1, GINS1, GIPR, GLCCI1, GLI1, GMFB, GNA11, GNA13, GNAL, GNB4, GNL3L, GNPDA2, GNPTG, GOLGA1, GOLGA6L9, GOLGA8A, GOLGA8B, GPAM, GPC2, GPD1L, GPER1, GPR108, GPR137, GPR180, GPS2, GREB1, GRIN2C, GRINA, GRK3, GRK4, GRK5, GSDMB, GSN, GSTP1, GTF2A1, GTF2E1, GTPBP10, GTPBP2, HAGHL, HAP1, HASPIN, HAUS5, HAUS6, HCK, HCN3, HDAC10, HDAC6, HEATR1, HEATR5A, HELZ, HELZ2, HERC3, HES7, HEXD, HEXIM1, HEY2, HGS, HIC1, HIPK3, HK1, HLA-A, HLA-DMA, HLA-DQA1, HLA-DQB1, HLA-E, HLA-F, HMGCS1, HMMR, HOOK2, HOOK3, HOXB7, HPS4, HPS5, HRH2, HRK, HSBP1L1, HSD17B14, HSF4, HSP90AA1, HTR3A, HYAL3, HYCC2, IBTK, ICAM1, ICAM3, ICAM5, IDS, IDUA, IER2, IER5, IFFO1, IFI30, IFI44, IFITM2, IFT140, IKBKE, IKZF1, IKZF4, IL10RA, IL11RA, IL12RB1, IL18BP, IL23A, IL7R, ILDR2, ILRUN, INIP, INPP5E, INPPL1, INTS2, IPMK, IPO11, IPO7, IPO8, IQCN, IQGAP1, IQGAP2, IQSEC1, IRAK1BP1, IRAK2, IRF1, IRF9, ISG15, ISYNA1, ITGA10, ITGA7, ITGAL, ITGB1BP2, ITGB2, ITM2C, ITPR2, JADE3, JAG2, JAK3, JAM2, JMJD1C, JMJD7-PLA2G4B, JMY, JRKL, JSRP1, JUN, JUNB, KANTR, KAT6A, KAZALD1, KBTBD11, KBTBD6, KBTBD8, KCNAB2, KCNAB3, KCNIP2, KCNJ11, KCNJ14, KCNK12, KCNMB4, KCNN3, KCNN4, KCNQ5, KCP, KCTD11, KCTD13, KDM7A, KIAA0513, KIAA0930, KIAA1217, KIAA1549L, KICS2, KIF14, KIF18A, KIF1B, KIF20A, KIF20B, KIFBP, KIFC2, KIRREL2, KLF12, KLF13, KLHL11, KLHL14, KLHL17, KLHL22, KLHL3, KLHL5, KLHL8, KLHL9, KLK1, KLRC1, KMO, KMT2C, KMT5C, KNL1, KPNA2, KPNA3, KRAS, KREMEN2, LACTB2, LARGE2, LARP4, LBHD1, LCAT, LCLAT1, LCMT2, LCN12, LCORL, LDAH, LGALS8, LGALS9, LHPP, LILRA2, LILRB1, LIME1, LIMS2, LINGO3, LITAF, LIX1L, LMF2, LMNTD2, LMO4, LMTK3, LNPEP, LOC102724428, LONRF1, LOX, LOXL2, LPAR2, LPCAT4, LRBA, LRCH4, LRPPRC, LRRC27, LRRC37A3, LRRC40, LRRC45, LRRC8B, LRRCC1, LRSAM1, LSM11, LTB4R, LTBP4, LY6G5B, LY6G5C, LYPLA1, LYRM7, LYSMD2, LYSMD3, LZTR1, LZTS3, MAB21L1, MACO1, MACROH2A1, MAG, MAGED1, MAGI3, MAN1B1, MAN2A2, MAN2C1, MANBA, MANEA, MAP2, MAP3K1, MAP3K10, MAP3K12, MAP3K14, MAP3K7CL, MAP3K8, MAP3K9, MAP4K1, MAP9, MAPK1, MAPK11, MAPK8IP2, MAPK8IP3, MAPKBP1, MARVELD1, MAST1, MBNL1, MBNL3, MBOAT7, MBTPS2, MCF2L, MCOLN1, MED13, MED17, MED21, MEF2C, MEGF11, MEIS1, MELTF, METRNL, METTL18, MFAP3, MFGE8, MGA, MGAT3, MGAT4A, MGAT4B, MGMT, MIB1, MIB2, MICA, MICAL1, MIER3, MIGA2, MINDY2, MINK1, MIS18BP1, MKLN1, MLH3, MLLT3, MME, MMP11, MOB1A, MOB3C, MOCS3, MOV10, MRE11, MRNIP, MROH1, MROH6, MRPL19, MRPS10, MRTFB, MSANTD4, MSH3, MSH5, MSMO1, MSR1, MSRA, MSS51, MST1, MTA1, MTG1, MTLN, MTMR12, MTMR2, MTPN, MTREX, MUS81, MUTYH, MVD, MX2, MYH3, MYO15B, MYO19, MYO1C, MYO1E, MYO1G, MYO5A, MYO7B, MYT1, MZB1, NAA15, NAA30, NAA50, NADSYN1, NAGLU, NAPEPLD, NAPRT, NAPSA, NAT14, NAT9, NAXD, NBEAL1, NBEAL2, NBPF11, NBPF12, NBPF8, NBPF9, NCALD, NCAPG, NCF4, NCK2, NCOA2, NCOA7, NDOR1, NECAB3, NECTIN1, NEIL1, NEK2, NEK6, NEK8, NELL2, NF1, NFATC3, NFATC4, NFKB2, NFKBIA, NFKBID, NFKBIL1, NFKBIZ, NIBAN1, NIPSNAP2, NIPSNAP3A, NKAPD1, NKX6-3, NLN, NLRC5, NLRP1, NME3, NOL11, NOL3, NOL4, NOXA1, NPAS1, NPIPA1, NPIPA5, NPIPB15, NPIPB4, NPIPB5, NPR2, NR3C1, NR4A1, NRN1, NSUN3, NT5C2, NUDT19, NUDT21, NUDT22, NUDT8, NUFIP2, NXN, NXT2, OAF, OBI1, OBSCN, ODC1, OGDHL, OGFRL1, OR13A1, ORAI2, OSBPL7, OSBPL8, OTUD1, P2RX1, P2RY11, P3H1, P4HTM, PABPC1L, PACS2, PACSIN3, PAK2, PAN2, PANK3, PAPLN, PAPOLA, PAPOLG, PAQR6, PAQR8, PARP10, PARP11, PARP12, PARP6, PARS2, PATJ, PATL2, PAXX, PBX4, PCBP4, PCDH9, PCDHGC3, PCGF2, PCNP, PCOLCE, PCSK4, PDCD4, PDE1B, PDE4B, PDE9A, PDIK1L, PDLIM5, PDP2, PDS5A, PDZD2, PEAK1, PECAM1, PEPD, PER1, PFKFB4, PGAP3, PGAP6, PGGHG, PHF1, PHF20, PHF3, PHF6, PHIP, PHKG2, PIANP, PICK1, PIDD1, PIGN, PIGQ, PIH1D1, PIK3CG, PILRB, PIM1, PIP4P1, PJA1, PKD1, PLAGL2, PLCB2, PLCD4, PLCG1, PLD2, PLD4, PLEKHA2, PLEKHA5, PLEKHB2, PLEKHF2, PLEKHG1, PLEKHG5, PLEKHH3, PLEKHM3, PLK1, PLK3, PLPBP, PLPPR2, PLXNA3, PLXND1, PM20D2, PMEPA1, PNKP, PNPLA2, PNPLA6, POFUT2, POLH, POLM, POLR3B, POMK, POMT1, POMT2, POT1, POU6F1, PPFIBP1, PPM1M, PPP1CB, PPP1R12C, PPP1R15A, PPP1R16A, PPP1R37, PPP1R3F, PPP2R1B, PPP2R3B, PPP2R3C, PPP2R5B, PRDX3, PRELID3A, PREPL, PREX1, PRKACB, PRKAR2A, PRKAR2B, PRKCB, PRKX, PROX1, PRR11, PRR14, PRRC1, PRRT1, PRSS53, PSMB8, PSMB9, PSMD5, PTAR1, PTBP3, PTGES3, PTK2, PTMS, PTOV1, PTP4A3, PTPRC, PTPRO, PUM2, PURA, PUS7L, PYGB, QNG1, QRICH2, QSER1, QTRT1, RAB10, RAB11FIP1, RAB24, RAB36, RAB8B, RABGAP1L, RABGGTA, RABGGTB, RABL3, RAC3, RAD21, RAD9A, RAP1B, RAPGEFL1, RARG, RARRES2, RASGRP1, RASL10A, RASL10B, RASSF1, RASSF6, RB1, RB1CC1, RBBP5, RBCK1, RBM12, RBM12B, RBM7, RBPJ, RBPMS, RC3H2, RCAN1, RCAN3, REC8, RECQL4, RECQL5, REL, RELB, RELL2, RELT, RESF1, REST, REV3L, RFNG, RFX2, RGL1, RGL2, RGS1, RGS16, RGS2, RGS20, RGS3, RHBDL1, RHEX, RHOH, RHOT2, RHPN1, RIF1, RIMOC1, RIMS2, RIMS3, RIN1, RIPOR1, RLF, RLIM, RMI1, RMND1, RND1, RNF141, RNF144B, RNF169, RNF215, ROCK2, RP2, RPF2, RPL36A, RPRD2, RRAS2, RSBN1, RSBN1L, RUMY1, RUMY2, RUMY4, RUNX1T1, RUSF1, RYR3, SACK1G, SALL2, SAMD4A, SAMSN1, SAMTOR, SAPCD1, SARDH, SARM1, SARS2, SBF2, SBNO1, SCAMP1, SCAMP4, SCAP, SCART1, SCNN1D, SCOC, SCRIB, SCRT1, SCX, SDF2L1, SDHC, SDHD, SDR39U1, SEC23A, SEH1L, SELENON, SELENOO, SELL, SERINC2, SERPINA9, SERPINI1, SESN1, SESN3, SETBP1, SFI1, SFXN5, SGK1, SGO2, SGPP2, SGSM2, SGSM3, SH2D5, SH3BP5, SH3GLB2, SHARPIN, SHOC2, SHOX2, SHPRH, SHROOM2, SIKE1, SIMC1, SIPA1, SIRT2, SIRT7, SKA2, SKI, SKIC2, SKIL, SKP2, SLC12A4, SLC12A9, SLC16A7, SLC17A9, SLC1A3, SLC23A1, SLC25A24, SLC25A34, SLC25A42, SLC25A45, SLC25A53, SLC26A2, SLC26A6, SLC27A3, SLC29A2, SLC2A11, SLC2A3, SLC2A6, SLC30A4, SLC30A9, SLC33A2, SLC35B4, SLC35D1, SLC36A4, SLC37A1, SLC38A2, SLC39A10, SLC4A2, SLC4A7, SLC5A3, SLC66A1, SLC66A3, SLC68A1, SLC75A1, SLC7A11, SLC8A1, SLC8B1, SLC9A3, SLC9A5, SLCO3A1, SLCO5A1, SLF2, SMAD1, SMAD5, SMAD6, SMC2, SMC4, SMG8, SMIM14, SMPD3, SNAI3, SNAPC3, SNAPC4, SNCB, SNED1, SNN, SNTA1, SNX10, SNX29, SNX30, SNX6, SOCS1, SOS1, SOX4, SOX9, SP1, SP4, SPAST, SPATA20, SPG7, SPIN4, SPIRE2, SPMIP1, SPMIP7, SPON2, SPPL2B, SPTLC2, SRCIN1, SREBF1, SRFBP1, ST3GAL6, ST8SIA4, STAG1, STAG2, STAM2, STARD10, STARD3, STK11IP, STK17A, STOM, STON1, STRBP, STX1A, STX4, STXBP1, STXBP2, STXBP6, SUB1, SULF2, SULT1A1, SUOX, SUSD3, SUV39H2, SUZ12, SV2A, SYNPO2, SYT17, SYTL1, TAF1C, TAFAZZIN, TAL1, TARS3, TASOR2, TBC1D17, TBC1D2, TBC1D23, TBC1D31, TBC1D4, TBCEL, TBKBP1, TBL1XR1, TBX6, TCEA1, TCIRG1, TCL1A, TCTN1, TDRD7, TECPR1, TEPSIN, TESC, TFAM, TG, THBS3, THEM4, THEMIS2, TIAM2, TIPIN, TJP3, TLR6, TM7SF2, TMC6, TMC8, TMEM108, TMEM120B, TMEM123, TMEM131, TMEM14A, TMEM161A, TMEM167A, TMEM175, TMEM238, TMEM259, TMEM263, TMEM38A, TMEM44, TMEM63B, TMEM63C, TMEM79, TMEM9, TMEM94, TMOD3, TMPRSS15, TMX4, TNFAIP2, TNFRSF10B, TNFRSF21, TNFRSF25, TNIK, TNK2, TNKS, TNPO1, TNS3, TOMM70, TONSL, TOP1, TOP2A, TOX, TP53I13, TP53INP1, TP63, TP73, TPD52, TPRA1, TRABD, TRABD2A, TRAF1, TRAF4, TRAM2, TRAPPC14, TRIB2, TRIM16, TRIM23, TRIM46, TRIM9, TRMT1, TRMT1L, TRMT5, TRPC6, TRPS1, TRPT1, TRPV1, TRUB1, TSLIG3C, TSPAN13, TSPAN33, TSPAN4, TSPO, TSPOAP1, TSPYL2, TTC33, TTC39C, TTK, TTLL3, TTN, TTYH3, TUBB3, TUBGCP6, TWSG1, TXNDC9, TYK2, U2AF1, U2AF1L4, UAP1L1, UBA7, UBAP1L, UBN2, UBXN11, UBXN2B, UCN, UEVLD, UFL1, UGP2, UGT8, UHMK1, ULK3, USF3, USHBP1, USP20, USP34, USP37, USP38, USP53, UVSSA, VASH2, VBP1, VCL, VCPIP1, VEGFA, VEZF1, VIRMA, VPS35L, VPS45, VPS9D1, VRK2, WARS2, WASHC4, WDCP, WDFY1, WDR36, WDR59, WDR5B, WDR70, WDR89, WDR90, WHAMM, WHR1, WNK2, WNT10A, WRN, WSB1, WSB2, WWC3, XKR6, XPO4, XPR1, XRCC4, XRCC5, XRN1, XYLB, YIPF5, YJU2B, YTHDC2, YTHDF3, YWHAZ, ZBED8L, ZBTB17, ZBTB20, ZBTB37, ZBTB38, ZBTB41, ZBTB44, ZBTB48, ZC3H12A, ZC3H12D, ZCCHC10, ZCWPW1, ZDHHC11, ZDHHC21, ZFAND1, ZFC3H1, ZFP62, ZFP69B, ZFR, ZFYVE19, ZGPAT, ZHX1, ZKSCAN8, ZMIZ1, ZNF100, ZNF134, ZNF141, ZNF165, ZNF197, ZNF2, ZNF208, ZNF217, ZNF224, ZNF24, ZNF251, ZNF253, ZNF260, ZNF266, ZNF267, ZNF268, ZNF276, ZNF28, ZNF281, ZNF316, ZNF33A, ZNF347, ZNF41, ZNF417, ZNF43, ZNF432, ZNF441, ZNF446, ZNF480, ZNF486, ZNF497, ZNF513, ZNF525, ZNF526, ZNF550, ZNF555, ZNF572, ZNF585A, ZNF585B, ZNF589, ZNF595, ZNF605, ZNF616, ZNF619, ZNF627, ZNF629, ZNF644, ZNF669, ZNF670, ZNF678, ZNF681, ZNF692, ZNF700, ZNF718, ZNF770, ZNF776, ZNF777, ZNF780A, ZNF813, ZNF844, ZNF845, ZNF85, ZNF862, ZNF875, ZNF891, ZNF92, ZNF93, ZNG1F, ZNHIT2, ZNRF1, ZSWIM8
